Source: Rummagene, which extracts columns of genes from supplementary tables. Genes are given as human symbols even where the study used another organism, and not in the table's order.

Genes (7): SDHA GAPDH YWHAZ TBP ZNF410 HPRT1 HMBS
Column: cancers-16-00757.nxml-Table_A1-Gene

Paper: PMC10887209
